Source: Rummagene, which extracts columns of genes from supplementary tables. Genes are given as human symbols even where the study used another organism, and not in the table's order.

Genes (8): ACBD7 COL3A1 EPHB2 FGFR3 GREM1 IGFBP2 SCD TNC
Column: GRI2014-318304.pdf-0-Gene

Paper: PMC3914478
